Source: Rummagene, which extracts columns of genes from supplementary tables. Genes are given as human symbols even where the study used another organism, and not in the table's order.

Genes (8): BHMT, GNMT, ITPA, MTHFD1, MTHFR, MTRR, PACSIN2, TPMT
Column: srep30244.nxml--Gene
Caption: with information on variant allele frequencies and p-values of Hardy-Weinberg tests are presented in **Table 2**  List of analysed SNPs with variant allele frequencies and testing for Hardy-Weinberg distributionTPMTMTHFRMTRRMTHFD1BHMTGNMTPACSIN2ITPA

Paper: PMC4958958
